Gene lists read by software from the paper's tables and supplementary files (Rummagene). Names were converted to human gene symbols, whatever the organism studied; row order is not kept.

Genes (5): GGCT TGM2 TAT GLYAT GLS
Column: main.nxml-Table_5-Haplotypesa

Paper: PMC10981020
